Paper: PMC8181200
Gene lists read by software from the paper's tables and supplementary files (Rummagene). Names were converted to human gene symbols, whatever the organism studied; row order is not kept.

Column: CTM2-11-e405-s001.docx-0-Gene
Caption: Our study design included multiple biomarker discovery and validation phases (Figure **S1**)  SUPPORTING INFORMATION  Click here for additional data file
Genes (7): POLR1E, KRTAP3-1, SNX24, HERC5, KLF6, C1QTNF8, BAMBI
